Source: Rummagene, which extracts columns of genes from supplementary tables. Genes are given as human symbols even where the study used another organism, and not in the table's order.

Genes (8): ACTN2 ALPK3 CSRP3 FHOD3 FLNC JPH2 PLN TNNC1
Column: JAH3-9-e015473.nxml--Gene
Caption: and genes with ≥ moderate supportive evidence are provided in Tables 1, 2 through **3**  Other Genes Classified as With Moderate/Strong/Definitive Evidence for Isolated HCM (or Multiple Conditions Including Isolated HCM) by ClinGen,48 or With Convincing Evidence for HCM Causation Published After the ClinGen Curation EffortTNNC1PLNCSRP3JPH2ACTN2FLNCALPK3FHOD3

Paper: PMC7428545
